Paper: PMC4479194
Gene lists read by software from the paper's tables and supplementary files (Rummagene). Names were converted to human gene symbols, whatever the organism studied; row order is not kept.

Column: v1.xml-Table_2-Causalgene
Genes (15): KAT6B, ABCC8, PTPN11, GATA6, MMP21, CHD7, GNPTAB, LAMB2, FGFR2, PRF1, SCN2A, PHOX2B, BRAT1, KCNQ2, GJB2
